Paper: PMC12017076
Source: Rummagene, which extracts columns of genes from supplementary tables. Genes are given as human symbols even where the study used another organism, and not in the table's order.

Column: CCS3-19-e70012.nxml-TABLE_1-Other_names
Genes (11): TTLL1, CAMSAP2, CEP162, CEP20, STARD9, ATAT1, CCP110, TPX2, HNRNPA2B1, ARL2, NCKAP5L

Column: CCS3-19-e70012.nxml-TABLE_1-Gene_ID
Genes (14): AKNA, TPX2, CEP162, CEP20, ARL2, STARD9, CEP131, HNRNPA2B1, CAMSAP2, CCP110, TTLL1, NCKAP5L, ATAT1, CCDC66
